Paper: PMC11670590
Gene lists read by software from the paper's tables and supplementary files (Rummagene). Names were converted to human gene symbols, whatever the organism studied; row order is not kept.

Column: main.nxml-Table_1-Transcription_factor
Genes (23): HIC2 TEAD4 RUNX1 GATA1 NFIA KLF1 YY1 ATF4 TFCP2 PAX1 GATA2 CBFA2T3 TAL1 CTCF NFIX ZNF410 BCL11A NFE2 FOXO3 MYB LDB1 KLF4 SOX6
